Paper: PMC9085777
Source: Rummagene, which extracts columns of genes from supplementary tables. Genes are given as human symbols even where the study used another organism, and not in the table's order.

Column: 41598_2022_11596_MOESM1_ESM.docx-0-Gene
Caption: control, indicating that canonical Wnt signaling was not activated during Notch activation (Supplementary Fig. **S1**)  Supplementary Information
Genes (15): DKK1, HEY1, DKK2, AXIN2, WNT5A, ROR2, SOST, WNT5B, COL1A1, RUNX2, WNT16, HES1, BGLAP, SPP1, WNT2B
